Paper: PMC13567807
Gene lists read by software from the paper's tables and supplementary files (Rummagene). Names were converted to human gene symbols, whatever the organism studied; row order is not kept.

Column: pone.0358176.s001.xlsx-Sheet1-Symbol
Genes (1298): ABCB6, ABCC1, ABCC2, ABCC5, ABHD12, ABI2, ABL1, ACAA2, ACADM, ACBD3, ACKR3, ACLY, ACO1, ACOT7, ACSF2, ACSL1, ACSL3, ACSL4, ACSM3, ACTA1, ACTBL2, ACTC1, ACTG1, ACVR1, ACVR1B, ADAM23, ADAM8, ADAMTSL4, ADAR, ADCY1, ADGRF1, ADGRF5, ADIPOR1, ADM, ADNP, ADORA2B, AFF3, AGER, AGPAT3, AGPS, AGT, AGTR2, AHI1, AHR, AIFM2, AIPL1, AKAP12, AKR1A1, AKR1B1, AKR1C1, AKR1C2, AKR1C3, AKR1C4, ALAS2, ALB, ALDH1A3, ALDH2, ALDH3A2, ALDH5A1, ALKBH5, ALKBH7, ALOX12, ALOX12B, ALOX15, ALOX15B, ALOX5, ALOXE3, AMER1, AMFR, AMPD3, ANGPT4, ANGPTL4, ANGPTL7, ANKLE2, ANO6, ANXA10, AOC1, APC, APELA, APEX1, API5, APOC1, APOE, APOH, AQP11, AQP3, AQP8, AREL1, ARF6, ARG2, ARHGAP10, ARL6IP1, ARL6IP5, ARMC5, ARPC1A, ARRDC3, ASAH2, ASAP2, ASL, ASNS, ASS1, ATF1, ATF2, ATF3, ATF4, ATG13, ATG16L1, ATG3, ATG4D, ATG5, ATG7, ATM, ATP1A1, ATP2B2, ATP2B3, ATP5MC3, ATP6V1G2, AURKA, AURKB, AVEN, AVP, AXL, BABAM2, BACH1, BACH2, BAG3, BAG4, BAG5, BAK1, BAP1, BARD1, BARHL1, BBC3, BCAP31, BCAT2, BCL10, BCL11B, BCL2, BCL2A1, BCL2L10, BCL2L14, BCL6, BCLAF1, BECN1, BECN2, BGN, BHLHE40, BID, BIN1, BIRC2, BIRC5, BIRC6, BIRC7, BMAL1, BMF, BMI1, BMP2, BMP5, BMP7, BNC1, BNIP1, BNIP3, BNIP3L, BOK, BRAF, BRCA1, BRCA2, BRD2, BRD3, BRD4, BRD7, BRDT, BRK1, BRPF1, BSG, BTF3, BTK, BUB3, C1QBP, C1QTNF6, C5AR1, CA3, CA9, CAAP1, CAMK2B, CAPG, CAPN1, CAPN2, CARD14, CARD16, CARD9, CARS1, CASP1, CASP14, CASP4, CASP5, CASP6, CASP9, CAT, CAV1, CBLC, CBS, CBX4, CCAR1, CCAR2, CCDC6, CCL19, CCL5, CCN1, CCND1, CCR7, CCT3, CD160, CD276, CD28, CD38, CD44, CD47, CD74, CD82, CDC25A, CDC27, CDK1, CDK13, CDK2, CDK4, CDKN1A, CDKN2A, CDO1, CEACAM5, CEACAM6, CEBPG, CEMIP, CERK, CERS6, CFDP1, CFL1, CFLAR, CHAC1, CHD1L, CHMP1A, CHMP5, CHMP6, CHP1, CHPF, CHST11, CIAPIN1, CIDEB, CISD1, CISD2, CISD3, CITED2, CLEC5A, CLIP3, CLTRN, CMTM5, CNIH4, CNOT1, CNTFR, COMP, COQ10A, COQ10B, COX15, CPEB1, CPEB4, CPLX2, CPT1A, CRADD, CREB1, CREB3, CRYBA1, CS, CSNK2A1, CSNK2A2, CSPP1, CTLA4, CTNNA1, CTNNB1, CTNS, CTSB, CTSK, CTTN, CX3CR1, CXCL10, CXCL2, CYBB, CYP1B1, DAD1, DAPK3, DCPS, DDI2, DDIAS, DDIT3, DDIT4, DDX20, DDX39B, DEDD2, DIABLO, DIPK2A, DKKL1, DLC1, DNAJA3, DNAJB6, DNAJC5, DNM1L, DNM2, DNMT3B, DPEP1, DPP4, DPP9, DRD4, DRD5, DSTYK, DTX2, DUOX1, DUOX2, DUSP1, DYRK3, E2F2, E2F7, ECH1, ECT2, EEF1A2, EEF2K, EGF, EGFR, EGLN2, EI24, EIF2AK2, EIF2AK4, EIF2S1, EIF3H, EIF4E, EIF4EBP1, EIF5A, ELAVL1, ELK4, ELL3, ELOVL5, EMC2, EMILIN1, EMILIN2, EMP2, EMX2, EN1, ENDOG, ENO1, ENO2, ENO3, ENPP2, EPAS1, EPHA4, EPHA7, EPHB4, EPO, ERBB2, ERFE, ERRFI1, ESR1, EVI2B, EYA2, EYA3, F2R, FABP5, FADS1, FADS2, FAIM, FAM120A, FANCD2, FATE1, FBH1, FBXL5, FBXO31, FBXO7, FBXW7, FCMR, FDFT1, FDX1, FECH, FGF10, FGF12, FGF21, FGF5, FGF8, FGFR4, FH, FIS1, FKBP8, FLCN, FLT3, FLT4, FLVCR2, FNDC3B, FOXA2, FOXB1, FOXC2, FOXE3, FOXM1, FOXO1, FOXP3, FSCN1, FTH1, FTL, FTMT, FTO, FXN, FYN, FZD3, FZD9, G6PD, GABARAPL1, GABARAPL2, GABPB1, GADD45A, GADD45B, GAL, GALNT14, GAS1, GAS6, GATA1, GATA2, GATA3, GATA6, GBA1, GBE1, GBP1, GBP5, GCH1, GCLC, GCLM, GDF11, GDF15, GDNF, GFER, GFI1, GFPT1, GFRAL, GGT1, GHITM, GHRL, GLO1, GLS, GLS2, GMFB, GOT1, GPAM, GPAT4, GPER1, GPRASP3, GPT2, GPX1, GPX2, GPX4, GRIA4, GRIK2, GRIN2A, GRINA, GRK5, GRP, GSDME, GSK3B, GSS, GSTM1, GSTP1, GSTZ1, H3C1, H3C15, H3C2, H3C3, H3C6, H3C7, HAMP, HAND2, HAS2, HAVCR1, HAX1, HBA1, HBP1, HCAR2, HCK, HDAC1, HDAC10, HDAC3, HDLBP, HECTD2, HECW1, HELLS, HERPUD1, HGF, HIC1, HIF1A, HIGD2A, HILPDA, HIP1R, HIPK3, HLA-G, HLF, HMGB1, HMGCR, HMGCS1, HMOX1, HNF1B, HNF4A, HNRNPD, HNRNPK, HOXA13, HOXA5, HOXD10, HRAS, HRH1, HSBP1, HSD17B11, HSDL2, HSF1, HSP90AB1, HSPA12A, HSPA12B, HSPA14, HSPA1L, HSPA2, HSPA5, HSPA8, HSPB1, HSPD1, HSPE1, HTR2A, HTRA1, HTRA4, HYAL2, HYOU1, HYPK, IAPP, ICA1, IDH1, IDO1, IER3, IFIT3, IFNA14, IFNA21, IFNA6, IFNA7, IFNG, IGBP1, IGF2BP2, IGF2R, IGFBP3, IGFBP6, IHH, IKBKG, IL10, IL12B, IL13, IL17D, IL19, IL1A, IL1B, IL1R1, IL20RA, IL23A, IL27RA, IL33, IL4, IL6, IL9, INCA1, ING5, INS, INTS1, INTS2, IP6K2, IQANK1, IREB2, IRF3, IRF7, IRF9, IRS1, IRS2, ISCA2, ISCU, ISL1, ITCH, ITGA6, ITGB1, ITPKB, JAK2, JDP2, JUN, JUND, JUP, KAT5, KAT7, KATNB1, KCNA1, KDM2B, KDM4A, KDM4B, KDM5A, KDM5B, KDM6B, KEAP1, KHDC3L, KIF14, KL, KLF2, KLF4, KLF5, KLHDC3, KLHL20, KLHL24, KMT2B, KMT2D, KMT5A, KNG1, KPNA2, KRAS, KRT18, LACRT, LACTB, LAMP2, LAMP3, LAMTOR5, LAPTM4B, LCE2C, LDHB, LDLR, LEP, LGALS2, LGALS3, LHX4, LIAS, LIMS2, LIN28A, LIPT1, LONP1, LOX, LPCAT1, LPCAT3, LPIN1, LRP1B, LRP2, LRP8, LRRC45, LRRK2, LTBR, LTK, LURAP1L, LYPD3, MAD2L1, MAEA, MAFF, MAFG, MAGEA3, MAGEA4, MAGED1, MAP1LC3A, MAP2K4, MAP3K11, MAP3K12, MAP3K20, MAP3K5, MAP3K7, MAP3K9, MAPK1, MAPK10, MAPK11, MAPK12, MAPK13, MAPK14, MAPK3, MAPK7, MAPK8, MAPK8IP1, MAPK8IP2, MAPK8IP3, MAPK9, MARCHF5, MBOAT7, MCF2L, MCM4, MCU, MDH2, MDM2, ME1, MEF2C, MELK, METTL1, METTL14, METTL16, METTL17, METTL5, MEX3A, MFGE8, MFN1, MFN2, MGST1, MIB2, MICAL1, MICU1, MIEN1, MIOX, MITD1, MLKL, MLLT11, MMS19, MNT, MPV17, MT1A, MT1E, MT1F, MT1G, MT3, MTCH2, MTDH, MTIF2, MTNR1B, MTOR, MUC1, MUTYH, MYB, MYBBP1A, MYC, MYCN, MYDGF, MYEOV, MYLK3, MYOCD, MYSM1, NAA15, NAA38, NADK, NAIP, NAMPT, NANOS3, NAT10, NCF2, NCK1, NCK2, NCKAP1L, NCOA1, NCOA3, NCOA4, NDNF, NDRG1, NDRG2, NDUFA13, NDUFAF4, NDUFC1, NDUFS3, NDUFS4, NEDD4L, NEFL, NEK2, NET1, NEURL1, NF1, NF2, NFATC3, NFE2L1, NFE2L2, NFKB1, NFKB2, NFS1, NFYA, NGB, NGFR, NHLRC1, NIBAN2, NINJ1, NKAP, NKX2-6, NKX3-1, NLRP12, NLRP2B, NME5, NMNAT1, NMT1, NNMT, NOD2, NONO, NOS2, NOTCH2, NOX1, NOX3, NOX4, NOX5, NPM1, NPR1, NQO1, NR1D1, NR1D2, NR2F2, NR4A1, NR4A2, NRAS, NSMAF, NSUN5, NT5DC2, NTF3, NTRK2, NUAK1, NUAK2, NUDT16L1, NUGGC, OPA1, OPN3, ORAI3, ORC1, OSBPL9, OSGIN1, OTUB1, OTUD4, OXSM, OXSR1, P2RX7, P4HA1, PADI4, PAK4, PANX1, PAQR3, PARK7, PARP12, PARP15, PARP16, PARP4, PARP8, PARP9, PAWR, PAX2, PCBP1, PCBP2, PCDH7, PCDHB14, PCDHGC3, PCDHGC5, PCK2, PCSK9, PDCD1, PDCD4, PDCD5, PDE3A, PDE4A, PDE4B, PDE4C, PDE4D, PDGFRA, PDGFRB, PDIA2, PDIA3, PDK4, PDP2, PDX1, PEBP1, PEDS1, PELI3, PER1, PERP, PEX12, PF4, PFKFB2, PGAM1, PGD, PHB1, PHB2, PHGDH, PHKG2, PHLDA1, PHLDA2, PIAS1, PIAS4, PIDD1, PIK3CA, PIK3CB, PIK3CD, PIK3R1, PIM2, PIM3, PIN1, PIR, PKHD1, PLA2G1B, PLA2G6, PLA2G7, PLA2R1, PLAUR, PLD1, PLEKHF1, PLIN2, PLIN4, PLIN5, PLPP1, PLXND1, PMAIP1, PML, PNMA2, PNMA3, POM121L12, POMC, POR, POU2F2, POU3F3, POU6F1, PPARD, PPARGC1A, PPID, PPM1K, PPP1CA, PPP1R13L, PPP6C, PPP6R2, PPP6R3, PRAMEF10, PRAMEF13, PRAMEF14, PRAMEF15, PRAMEF20, PRAMEF6, PRAMEF7, PRAMEF8, PRDM1, PRDM16, PRDX1, PRDX4, PRDX6, PRKAA1, PRKAA2, PRKCB, PRKCH, PRKCQ, PRKCZ, PRKD2, PRKDC, PRKN, PRMT1, PRMT5, PRMT8, PRMT9, PROC, PROM2, PROX1, PRR5, PRRX2, PSAT1, PSEN2, PSMD10, PSTK, PTCRA, PTGER1, PTGES2, PTGS2, PTH, PTK2, PTMS, PTPMT1, PTPN2, PTPN6, PTPRC, PTRH2, PTTG1IP, PYCARD, QRICH1, RAB40AL, RAG1, RAP1GDS1, RAPGEF2, RAPSN, RARB, RASA1, RAVER1, RB1, RB1CC1, RBBP6, RBM10, RBM3, RBM5, RBMS1, RELA, RFFL, RFNG, RGL2, RGS4, RHBDD1, RICTOR, RIPK1, RIPK3, RIPK4, RNF126, RNF146, RNF31, RNPS1, RPL10, RPL8, RPLP2, RPN1, RPRM, RPS3A, RPS6, RPS6KA1, RPS6KA2, RRAD, RRM2, RSL1D1, RTEL1, RUNX3, RYBP, RYR1, SACK1A, SAMHD1, SAT1, SATB1, SAV1, SCD, SCG2, SCGB1A1, SCO2, SCP2, SCRT2, SCX, SDHA, SDHD, SEC24B, SELENOI, SELENOP, SELENOS, SEMA4D, SENP3, SEPTIN4, SERPINB13, SERPINB9, SERPINF1, SESN1, SESN2, SET, SETD1A, SETD1B, SFRP2, SGK1, SGK2, SGK3, SH3RF1, SHC1, SHH, SHQ1, SIAH2, SIK1, SIRT1, SIRT2, SIRT5, SIRT6, SIRT7, SKIL, SLC13A3, SLC16A1, SLC1A4, SLC1A5, SLC22A16, SLC25A11, SLC25A27, SLC25A31, SLC25A4, SLC2A1, SLC2A12, SLC2A14, SLC2A3, SLC2A6, SLC2A8, SLC31A1, SLC35F2, SLC38A1, SLC39A10, SLC39A8, SLC3A2, SLC40A1, SLC43A2, SLC46A2, SLC5A2, SLC7A11, SLC7A5, SLIT2, SMAD6, SMARCA4, SMG1, SMO, SMURF2, SNAI1, SNAP29, SNCA, SNX4, SNX5, SNX6, SOCS1, SOCS3, SOD1, SOD2, SON, SOX10, SOX15, SOX2, SOX9, SP1, SPATA2, SPDYA, SPG7, SPHK2, SPI1, SPINK4, SPOP, SPRED2, SPRY2, SPTBN2, SQLE, SQSTM1, SRC, SREBF1, SREBF2, SRPX, SRSF6, SRXN1, ST6GAL1, STAMBP, STARD7, STAT3, STAT5B, STEAP1, STEAP3, STING1, STK11, STK17A, STK3, STK40, STMN1, STPG1, STXBP1, STYXL1, SV2A, SYCE3, SYNE1, SYNGAP1, TACC3, TAF9, TAFAZZIN, TBX3, TCF4, TCP1, TCTN3, TEAD1, TEK, TENT5B, TERF2, TERT, TEX11, TF, TFAM, TFAP2A, TFAP2B, TFAP2C, TFAP4, TFE3, TFEB, TFR2, TFRC, TGFB1, TGFBR1, THBS1, TIGAR, TIMM17A, TIMP1, TLR2, TLR4, TMBIM1, TMBIM4, TMBIM6, TMEM147, TMEM196, TMEM39B, TMEM43, TMIGD1, TNF, TNFAIP3, TNFRSF10A, TNFRSF10C, TNFRSF18, TNFRSF1A, TNFRSF6B, TNFRSF8, TNFSF11, TNFSF12, TOR2A, TOX3, TP53, TP53BP2, TP63, TPD52L1, TPT1, TRADD, TRAF2, TRAF7, TREM1, TREM2, TRIB3, TRIM11, TRIM16, TRIM28, TRIM34, TRIM35, TRIM46, TRIM47, TRIM6, TRPA1, TRPM2, TRPM7, TRPV1, TSC1, TSC22D1, TSC22D3, TSLIG3A, TSLP, TUBE1, TULP1, TWIST1, TWIST2, TXNDC12, TXNIP, TXNRD1, TYMS, UBC, UBE2L3, UBE2T, UBE2Z, UCHL3, UCKL1, UCP2, UFL1, UFM1, ULK1, ULK2, UMPS, UNC13B, UNC5C, UNG, USP11, USP14, USP17L24, USP18, USP27X, USP35, USP38, USP5, USP7, USP8, UTP11, VCP, VDAC2, VEGFA, VIRMA, VKORC1L1, VLDLR, VPS54, VTCN1, WAPL, WDR45, WDR73, WFS1, WIPI1, WIPI2, WNT1, WNT10B, WNT11, WNT16, WNT5A, WWOX, XBP1, XIAP, XRCC2, YBX1, YEATS4, YME1L1, YTHDC2, YTHDF1, YTHDF2, YWHAE, YWHAZ, YY1AP1, ZBTB48, ZC3H8, ZC3HC1, ZDHHC7, ZEB1, ZFAND6, ZFP36, ZFP69B, ZIC5, ZNF16, ZNF268, ZNF304, ZNF384, ZNF419, ZNF830, ZPR1

Column: pone.0358176.s002.csv--GeneSymbol
Genes (177): ACO2, AIFM1, ATP5F1A, ATP5F1B, ATP5F1C, ATP5IF1, ATP5MC1, ATP5MC2, ATP5MC3, ATP5ME, ATP5PB, ATP5PD, ATP5PF, ATP5PO, ATP7A, ATP7B, BAK1, BAX, BNIP3, BNIP3L, CASP3, CASP7, CASP9, CAT, CDKN2A, CLPP, CLPX, COX10, COX11, COX15, COX17, COX4I1, COX5A, COX6A1, COX6B1, COX7A2, COX7B, COX8A, COXFA4, CS, CYCS, DLAT, DLD, DLST, DNM1L, FDX1, FH, FTH1, FTL, GLS, GOT1, GOT2, GPX1, GPX4, HSPD1, HSPE1, IDH3A, IDH3B, IDH3G, LIAS, LIPT1, LONP1, MDH1, MDH2, ME1, ME2, ME3, MFN1, MFN2, MTF1, NDUFA1, NDUFA10, NDUFA2, NDUFA3, NDUFA5, NDUFA6, NDUFA7, NDUFA8, NDUFA9, NDUFB1, NDUFB10, NDUFB11, NDUFB2, NDUFB3, NDUFB4, NDUFB5, NDUFB6, NDUFB7, NDUFB8, NDUFB9, NDUFC1, NDUFC2, NDUFS1, NDUFS2, NDUFS3, NDUFS4, NDUFS5, NDUFS6, NDUFS7, NDUFS8, NFE2L2, OGDH, OPA1, PC, PCK1, PCK2, PDHA1, PDHB, PINK1, POLG, POLG2, PRDX1, PRDX2, PRDX3, PRDX4, PRDX5, PRDX6, PRKN, SCO1, SCO2, SDHA, SDHB, SDHC, SDHD, SIRT3, SIRT4, SIRT5, SLC25A10, SLC25A11, SLC25A12, SLC25A13, SLC25A20, SLC25A22, SLC25A23, SLC25A24, SLC25A25, SLC25A26, SLC25A27, SLC25A28, SLC25A29, SLC25A3, SLC25A30, SLC25A31, SLC25A32, SLC25A33, SLC25A36, SLC25A37, SLC25A38, SLC25A39, SLC25A4, SLC25A40, SLC25A41, SLC25A42, SLC25A43, SLC25A5, SLC25A6, SLC31A1, SLC40A1, SOD1, SOD2, SUCLA2, SUCLG1, SUCLG2, TFAM, TFB1M, TFB2M, TFRC, TXN, TXN2, TXNRD1, TXNRD2, UQCR10, UQCRB, UQCRC1, UQCRC2, UQCRFS1, UQCRQ
